Source: Rummagene, which extracts columns of genes from supplementary tables. Genes are given as human symbols even where the study used another organism, and not in the table's order.

Genes (531): ATF4 FCRL1 CTSZ TNFAIP3 LILRB4 STAT4 LPXN SPRY4 B3GNT2 UTS2 TTC34 TMEM50B ZNF652 SH2B1 STAT1 TPPP DDX6 MAML2 HLA-C HLA-DPB1 STRN4 ERAP1 TSPAN33 IL20RB SLC9A4 SLC9A8 PRKCQ GATA3 RBX1 PTPN11 CD244 CSK IKZF4 PHACTR2 TRAF1 TNFSF4 FADS3 ATXN2 AGBL2 IL2RB LTBR MMEL1 NFKBIZ AFF3 IP6K2 MACIR SLC22A4 DCLRE1B HLA-DRB1 SPHK2 CEBPB SOCS1 CCR4 RNASET2 RIT1 IRF1 PARK7 EP300 CUX2 MMP9 AHI1 P2RY10 FCMR PTPN2 ZMIZ1 DNAJC27 LIF ORMDL3 CALHM6 FCGR2B IRF8 CXCR2 MERTK JAK2 IRGM ARHGAP45 CEP250 MTMR3 LRRK2 ETS1 TTYH3 ICAM1 FBXL19 MTF1 MAPK1 FOSL2 PHTF1 FCGR2A ZC3H12C TNFRSF1A HLA-DOB PSMB1 TCF7 IL23R TBP PRKCD PDLIM4 CNTF TMBIM1 SP140 CCR7 NDFIP1 SLAMF7 CALM3 ADCY7 RAC2 BLK DNMT3A CIMAP1B RASSF5 ARHGAP31 IL12B CCDC88B CEP72 CBLB IL1R1 LITAF PUS10 IQGAP1 AHNAK2 DEMA1 TNXB REL MAPKAPK2 PFKFB3 VCAM1 TNFSF15 INPP5D NUSAP1 EVI5 CRTC3 SLC15A2 TSPAN14 PLEKHG5 SULT1A2 ZFP36L1 HLA-DOA EIF3C NPEPPS CFLAR TRAF6 CACNA1I TNIP1 GRHL2 IP6K1 KIF1B GMPPB DNASE1L3 CTLA4 ESYT1 IRAK1 KIF5A CD28 MALT1 GSDMA HLA-DQA2 HLA-DRB5 NOTCH4 RUNX3 CCL19 SYNGR1 CREB5 HLA-DPA1 VDR RPS6KA2 IPMK APEH TXNDC11 PLTP SH2B3 PF4 SLC30A7 TXK FASLG MPV17L2 FOXP1 ICOS WDFY4 CEBPG TAGAP SCHIP1 STAT5A BABAM2 CDK2 EXOC3 C1QBP DOK3 IL7R SIK2 INPP5E IL12RB2 CD69 ZNF365 CCR1 IL23A PPIL4 NFKB1 PLCL2 IKZF3 CTSH PRDM1 RIPK2 RPS6KB1 IL6ST BCL2L11 CD40 IRF5 NUPR1 ANKRD55 TRPT1 CASP8 LTB SMAD7 FCGR3A CIITA IRF4 HLA-E SLAMF1 COBL RMI2 CREM MYC HLA-DQB2 ABHD6 ESRRA IFNAR1 RPS6KA4 TMEM187 USP4 ZGPAT STAT2 TNFSF11 CD86 TNFSF8 EMSY ACOXL EPS15L1 HLA-B FADS2 AAMP HCFC1 WWOX IL12A TUBD1 HLA-DRA APOBEC3B SERINC3 OSM IFI30 IL2 PTPRK P2RY11 PLEK OTUD3 LRRC32 LACC1 C5 CCNY DLL1 CCR6 MBD2 PSMA6 IL10 RIGI TRAF3 CDKAL1 CTSW ZFP90 CD226 NDUFAF1 C1QTNF6 GPX1 TPD52 KLF4 PXK BACH2 LPP NCOA5 MAP3K8 FCRLA USF1 DBP TNF ENTR1 SLC44A2 CD247 TNFSF14 STMN3 CDH1 SNX32 UBE2L3 UBASH3A PMPCA THADA RORC NOD2 DYNLT2 SNAPC4 FLG FADS1 RNASEL DLK1 LAT PNKD RABEP2 CXCR5 GALC ITIH4 TBKBP1 COG6 IFNAR2 IL2RA PFKFB4 GPR65 DENND1B CDH3 RPL41 ATM TRAFD1 TIMMDC1 IFNG CXCL5 CCR5 GPX4 EFR3B CD6 MAF IL10RB CARD9 DNMT3B CD5 RELA PRKCH HLA-A SMURF1 HLA-DQA1 ZNF438 HDAC7 MAPK3 GPR18 PTPN22 PRDX5 EXTL2 GPR183 SANBR METTL1 BLTP1 CCL2 PRR5L ATG16L1 PADI4 CENPO TNFRSF18 IL17REL LIME1 FAM120B SPATA2 PRKCB VAMP3 IL33R ZBTB46 WDR27 RBPJ BCAR1 ADCY3 UBE2E3 FIGNL1 RTEL1 SMAD3 CD58 CISD1 PTPRC ERBB3 ITGAL CDK6 LGALS9 FYN INPP5B PROCR CD19 RIMBP3 PHF10 EOMES UBA7 BATF RNF114 RTKN2 GPR35 ACSL6 CTDSP1 ICOSLG CLK3 ITGA4 MSTO1 SBNO2 ARHGAP30 EXOC2 ATG5 IL6R SLC22A5 MICB NFIL3 LAMB1 DLD SCAMP3 TEC HLA-DMB IFNGR2 ILF3 SLC2A4RG MST1 PF4V1 BORCS5 HLA-F CD48 POMC DAP SEC16A CAVIN1 LBH NFKBIE STAT5B RGS1 IKZF1 HLA-DMA HCK POU2AF1 CARD11 JRKL ARID5B THEMIS MAGI1 ZNF831 PTGER4 MED1 TSFM IQCB1 RASIP1 STAT3 LST1 APOBEC3C SPRED2 REV3L MLX CLNK TNFRSF9 IL15RA RUNX1 PIGR PLCL1 RAD50 PRKD2 GLIS3 BSN TMEM39A ERAP2 NLRP2 SUOX ELMO1 PPAN PRSS53 IFIH1 DEXI IL18R1 PLCH2 LMO7 PLD4 TYK2 SLC11A1 TNPO3 MANBA PTGDR2 C6orf120 HLA-DQB1 RAD51B CEP57 ARPC2 NFKBIA KIF21B ZC2HC1A LTF FOS JAZF1 HHEX ADA IL1R2 TBX21 RASGRP1 RAB5B MLH3 NFKBIL1 DDAH1 LNPEP VMP1 LTA SPRED1 UBQLN4 ZNF746 TNFRSF14 TET2 CLEC16A TRAF3IP2 TAB1 CXCL3 APOBEC3G GIN1 TRIB1 GSDMB LSP1 CASTOR1 IL18RAP TNFRSF4 RGS14 BCL10 TNC PSMG1 YDJC GART F11R AGAP2 PITPNM2 MST1R SULT1A1 ICAM3 HSPA6 UBE2D1 CD2 CXCL2 PHGDH GNA12 CPEB4
Column: 12864_2020_6755_MOESM2_ESM.xlsx-S2_AIDs-Supplementary_Table_S2
Caption: peripheral blood CD4+ and CD8+ T cells from adults were pooled from five individuals (**2**)  Additional File 2. Supplementary Tables

Genes (532): MAGI1 IL2 PSMG1 LAT TRPT1 PTPN11 TTC34 ATG5 FCGR2A PTPRC RABEP2 TRIB1 LIF CENPO PRDX5 TBP GNA12 CD86 LMO7 CREM ILF3 MALT1 SPRED1 SUOX PLCL2 SEC16A LTF PSMA6 FLG STAT5A CEBPG C5 CTSH IL6ST P2RY10 IL10RB ICAM3 IL7R PRR5L PTPN22 GART SCAMP3 INPP5E STMN3 IL15RA RAD50 ERAP2 RIMBP3 GLIS3 SBNO2 IL33R LPP CTLA4 SLC11A1 SP140 DAP PHF10 RORC IL23R MAPK1 MAP3K8 RASIP1 CD244 IL2RA IL1R2 DBP HCFC1 SMAD7 CALM3 KLF4 C1QTNF6 NOTCH4 EVI5 SCHIP1 ARHGAP30 CCR1 UBE2L3 PRKCD MMEL1 EIF3C ACSL6 MMP9 GALC PLTP PTPRK ZFP90 EXTL2 MAML2 LAMB1 CDKAL1 LTB ZFP36L1 KIF5A GPR183 CD69 SMURF1 LST1 MACIR PNKD TNFRSF4 TRAF6 GPR35 UBE2D1 FCRLA PROCR PHTF1 CAVIN1 P2RY11 BCL10 CIMAP1B SPRY4 MAPKAPK2 NFKBIE PLCH2 TNXB STRN4 ZGPAT RBX1 OSM UBASH3A HLA-DMA TIMMDC1 SOCS1 ARHGAP31 TNFRSF18 BATF HLA-C ZNF652 RNF114 IRF5 IFIH1 RTEL1 SYNGR1 SLAMF7 MAF CD247 STAT2 TMEM50B INPP5D C1QBP STAT3 HLA-F CXCL5 ICOSLG PHGDH HLA-B GMPPB HSPA6 TBX21 CD28 BLK ZNF831 RGS14 LRRC32 PADI4 THADA PIGR RIT1 CCL2 PARK7 SPHK2 ESYT1 SH2B3 NFKBIZ CD5 TNFRSF9 VMP1 STAT1 RUNX1 KIF21B ZNF438 HHEX NDUFAF1 FCGR3A IL12B PITPNM2 IPMK ZC2HC1A RNASEL FBXL19 TRAF3IP2 CD6 ADA NPEPPS CCNY CTSZ OTUD3 TNPO3 ATF4 SULT1A1 TNFSF15 DEMA1 CTDSP1 CCL19 IL10 ZMIZ1 GSDMB HLA-DOB GRHL2 FADS1 VCAM1 TSPAN14 IFNGR2 EPS15L1 ADCY7 AGAP2 NUPR1 MERTK MED1 STAT5B ITIH4 FCRL1 IL1R1 LITAF IL18R1 CD226 DLK1 CD2 RASGRP1 IKZF4 GPR18 IFNG ARID5B FYN PRKD2 ITGAL TRAF1 POU2AF1 INPP5B CBLB SLC22A4 CEBPB ERAP1 CLK3 IL23A EXOC2 DNAJC27 SIK2 ORMDL3 NOD2 NCOA5 DENND1B PLEK SCO2 TAGAP CD58 IL20RB JRKL IL12A PLCL1 UBQLN4 EFR3B TRAFD1 UBA7 ZNF365 ATXN2 NFKBIA RAC2 PXK ZC3H12C UTS2 DYNLT2 HLA-DRB1 JAZF1 COG6 RMI2 BORCS5 LILRB4 HLA-E HLA-DOA SPATA2 TNFAIP3 DNMT3A DNASE1L3 RUNX3 ZNF746 LBH METTL1 APOBEC3C NFIL3 NUSAP1 WDFY4 CASTOR1 CD48 MTMR3 IL6R TRAF3 ICOS TPD52 CFLAR SMAD3 TNFRSF1A TNFSF4 PLEKHG5 MYC EXOC3 PLD4 FADS2 ESRRA GSDMA PF4V1 TMBIM1 PRKCB PHACTR2 DEXI HLA-DMB SNX32 RIGI CEP72 RAD51B MBD2 IRGM FCGR2B RIPK2 IRF4 SLC9A4 RTKN2 RNASET2 TNC CASP8 HLA-DRA RGS1 JAK2 USP4 PFKFB3 PSMB1 ARPC2 SLC9A8 WDR27 LNPEP APOBEC3G LTBR AHI1 MLX HDAC7 PPAN FOS USF1 PRKCH ATM CD40 PDLIM4 ANKRD55 ENTR1 NFKB1 DLD DDAH1 ETS1 SLC22A5 HLA-DQB2 TCF7 CTSW TBKBP1 B3GNT2 RELA FOXP1 SLC15A2 RPS6KB1 CCR6 IL2RB GATA3 IQGAP1 BLTP1 PTGER4 CACNA1I FASLG IQCB1 TTYH3 CEP57 CRTC3 HCK MST1 CIITA LACC1 YDJC FOSL2 FAM120B POMC CXCR5 TMEM39A IL17REL TXNDC11 BACH2 SULT1A2 TNFRSF14 ABHD6 CCR4 PMPCA BSN SLC44A2 REL LSP1 RASSF5 PUS10 CSK APOBEC3B PPIL4 IP6K2 IFNAR1 CNTF IL18RAP IFNAR2 CEP250 MLH3 DOK3 IRF1 WWOX MSTO1 ITGA4 TNF RAB5B CDH1 PRSS53 ADCY3 IP6K1 CLEC16A SLAMF1 RPS6KA2 EOMES CREB5 CDK2 IKZF3 IFI30 HLA-DQB1 CALHM6 TUBD1 AAMP EMSY APEH IL12RB2 PF4 PFKFB4 GIN1 TYK2 SLC2A4RG TNFSF11 CCR7 SLC30A7 NLRP2 RPS6KA4 ICAM1 ATG16L1 TSFM ZBTB46 CARD11 STAT4 TNFSF8 PTPN2 LRRK2 CUX2 COBL MANBA CLNK EP300 C6orf120 MICB HLA-DQA2 CXCR2 GPX4 TXK SPRED2 GPR65 VDR NDFIP1 UBE2E3 TMEM187 F11R CXCL2 TEC DLL1 LPXN PRKCQ CCR5 SNAPC4 GPX1 AGBL2 FIGNL1 RPL41 SANBR ELMO1 BABAM2 LIME1 CDH3 ACOXL IRAK1 LTA HLA-DQA1 NFKBIL1 CD19 IKZF1 MTF1 RBPJ DDX6 CCDC88B CPEB4 BCL2L11 TET2 BCAR1 TAB1 TSPAN33 THEMIS HLA-DRB5 ARHGAP45 DNMT3B HLA-DPB1 IRF8 AFF3 MST1R SH2B1 AHNAK2 KIF1B FADS3 CARD9 HLA-A TPPP MAPK3 SERINC3 REV3L TNFSF14 CISD1 HLA-DPA1 DCLRE1B PRDM1 FCMR ERBB3 CXCL3 LGALS9 VAMP3 MPV17L2 CDK6 PTGDR2 TNIP1
Column: 12864_2020_6755_MOESM2_ESM.xlsx-S2_AIDs-Unnamed_1
Caption: peripheral blood CD4+ and CD8+ T cells from adults were pooled from five individuals (**2**)  Additional File 2. Supplementary Tables

Genes (2455): KLF11 CCM2 CKAP2L TMEM97 UGP2 CCPG1 ILF2 GBE1 DPEP2 TADA2B CLEC11A RGMB MTHFD2L ADGRE5 SEH1L KIF5C AAK1 SPNS3 LPIN2 ZNF713 MTF2 AFAP1 FBXW7 TTK COPS3 GLG1 PIK3R6 U2AF1L4 TEX30 RASA3 BMAL2 SDK1 BRIP1 PLAAT4 SARDH TROAP PHLPP2 VCL GTSE1 LTBP1 RASSF6 NT5DC1 ESD FANCG TBC1D10C SRP9 TSC22D1 ZNF711 ACSM3 PKIG PTPRF ERV3-1 CASS4 PSMA6 CYLD DTYMK AKAP5 MBP PLK3 HSPA1L SNTB1 PAWR MCM2 SULT1B1 BRCA2 GPRASP1 OSTM1 DNAH14 ZNF135 RBMS3 EXO1 TMEM237 IL12RB1 LGALSL LRR1 H3C12 FEZ2 HLA-F ARL6IP5 CENPM ANKRD33B ZNF233 SPINK2 RARA ADGRE2 TUBA4A CENPE CPNE5 PTGS1 TESC DSG2 SMIM3 MRPL50 ZNF154 FLNA CD52 C18orf54 S100A14 CTBP2 RRAS2 APOL6 NEIL3 TRIM4 NCK2 CCL5 TTC12 MPST PTBP2 CD1E RAD51 BCL7A ABTB1 RNF125 QPRT SNX18 TIPE2 FANCL FXYD2 PDE5A ZNRF1 ARHGAP33 HPGDS RCC2 NDC80 DEPDC1B LRRC2 AIF1 CHAF1A DOCK7 DST PLEC SOCS3 ATP8B2 H2AX STOML2 CCDC34 PLBD2 MREG SEC61G ZNF287 ABCG1 PVR FAS TBK1 SACK1G SAAL1 AKAP13 CRYBG3 IL6R SCML2 NLRC5 H3C11 RBBP8 DUSP7 VIPR2 BEX3 CLGN NME7 JUP TCF19 NCALD ZNF462 H3C8 PHF6 ATF5 HS3ST3B1 PFKFB2 PDSS1 SMS VSIG1 GIMAP1 RPS6KA1 DTL CHTF18 GPRIN3 DNMBP ZNF730 TMEM273 CD226 FCGR2A IP6K2 FAM124B CKS1B H4C3 DEPDC1 WDR37 SPACA9 SH3YL1 CDCA3 ZNF25 MCM4 DCP2 ITPRIP RNASET2 RORC H3C4 SQSTM1 OIP5 RCAN1 TREM1 HSBP1 PSTPIP1 ZDHHC15 TNFAIP2 ZNF827 CALN1 KPTN ANKH STING1 TONSL HPCAL4 NCR3 PPP1R13B TCP1 ENDOD1 BYSL FAM107A SOAT1 TMEM25 INTS7 GUCY1A1 CCDC14 TNFRSF10A ATP6V0A1 GSTO1 TNFRSF10D TRADD GINS4 GSTCD NRGN SPSB1 SP140 PYHIN1 NDRG1 ZNF276 PACS1 HELB PPP1R14B LYSMD1 CALM1 KANSL1L S1PR4 RIPK3 CTSW FANCB SLC25A23 MYC RGPD1 NCAPH SUSD3 GFOD1 DAB2IP SLC25A5 TNIP3 ZKSCAN2 NPR3 PIK3CD EHD1 TRAK2 CD4 KIF18A SCYL3 LRRC1 KBTBD6 IGFBP5 VSIG10 GZMK ARHGAP45 ZNF219 SERPINE1 C8orf88 AHCTF1 YWHAQ TGFB1 FRMD4A RUNX3 LGALS3 MTHFD1L KBTBD3 FKBP4 NBPF9 LTB4R RENBP CEP97 PIK3IP1 CHKA HS1BP3 GALNT7 RIMS3 BEND5 ZBTB4 GLUL PLEKHB1 TICAM1 CKAP2 RDH13 CCDC80 HLA-A SAMD12 USP6NL FADS2 PIK3R3 PTCH1 PLCB4 IDH2 RNASEH2B SECTM1 CCDC88C ELAPOR2 SLFN5 SDCCAG8 THEM4 CD69 TTC9 MSRB3 ADAMTS17 TIPIN SYTL1 FAM229B FAM184A AUTS2 TUBB H3C13 DPY19L3 FIG4 PFN2 CRTAP RFC2 GDPD5 PTCD1 FEN1 PILRA SMIM24 CALML4 RESF1 KCTD9 YWHAE SFXN3 ZFYVE28 FZD6 EIF4EBP1 RGL1 CYB561D1 CCRL2 H1-2 H2AC11 IRAG2 UBE2E3 SMO SUV39H2 FOS ELAPOR1 PDE8A EIF4E3 NPL FAIM TP53INP1 PKN3 PRF1 NLN SUGP2 IKZF2 ZNF714 LRTOMT KDM1A CYTH4 STOM LRP12 MEAK7 IQGAP3 AK5 SAMHD1 TFRC PPP1R18 PCBP3 H4C4 ORC1 PLEKHG1 CDC37L1 BET1L PLXND1 MTCL1 CDKN1A ACTN1 NR1D1 ACOT7 PTCRA CXXC5 GPC2 H2AC21 ZNF566 PLP2 BTD SAMD1 PCLAF DCUN1D4 ARID4B ZNF619 H2AC13 GLIPR2 NECAP2 GALT SNX25 CTNNAL1 PM20D2 POLA1 AACS COPG2 HES1 DNMT3B AGFG2 RAPH1 TMEM154 TSPAN18 ACSL6 NEGR1 RFC3 ADAMTS1 UQCC4 CEP70 PIK3R1 RAN IL4R MYO1B PEX5 GPR18 RACGAP1 INTS13 H4C13 FCGR3A CAB39 CARD11 HS6ST1 CD1B TTC28 C1orf21 MXI1 AFDN GINS2 PIP4K2C ST8SIA1 GPSM2 PLK2 OPTN PCNX1 GBP4 POLQ FGD6 GNG4 SKAP1 TMEM250 SLFN11 KLF10 CTPS1 GATA2 ANKRD12 SYNE2 PPFIBP2 CPTP NUDT15 MORF4L2 INTU NBEA MPP1 APOL3 TSHR IDS ARHGAP11A CD1A ASIC1 TCF12 KCNE3 P2RY1 ALDH1B1 SH3BP5 CIBAR1 IL6ST SCARB1 PTPN13 S100A10 KLRD1 RECK NFATC2 NCR3LG1 MPZL1 SLC1A5 KLLN ABCA2 BEND4 GDI1 FLT3LG IGF2BP2 MFAP4 H2AZ1 CLU SSBP2 CDC42SE2 CDCA7L RAB43 PLEKHO2 MYO5C IFT172 KIF14 YPEL3 WDR49 ARRB2 SELENOM NOSIP B2M DLG4 FLT1 RGPD3 GRK6 KIFC2 AEBP1 CIDEB P2RY8 CPQ DOCK11 PXN MATCAP1 SGSH HOXA10 TNFRSF9 ZBTB7A IFT140 TICRR HMGN3 S100A6 IQGAP2 ARL11 YOD1 PXYLP1 DCN HABP4 HIVEP3 CENPA TNIP2 CENPO FAM111B NELL2 SOCS7 NUP93 ZNF780B CCDC85B SYK SH2D3A CD53 GASK1B ZBTB38 FECH TAB2 BLOC1S4 CFAP36 CSF1R GZMH PTPRO SLC43A3 SERPINF1 EML5 MYBL1 CYBA ZNF229 TBC1D7 TRIM69 SEMA7A TUBG1 SYDE2 PIM1 MOB1B ZKSCAN7 CEP57L1 CENPN CCT2 KLF3 MRPL28 SLC25A29 PSMB11 DRC2 SLC66A3 GSTK1 LZTFL1 PRXL2C ZNF583 DPPA4 ADAM23 IKBKE DNAJC9 CNST TENM1 CDC14B LETM1 EVI2B FYB1 ID3 JAM3 GLA TRPV2 PCDH10 COMMD4 CLEC9A S100A9 DYNC2I2 SLC4A8 CDH3 ANK3 ECE1 FN1 KLF9 TPX2 SYTL3 TPRKB SGO1 LAYN LINS1 TMEM184B PATL2 SV2A CORO1C ZBTB16 PTGER2 USP49 MYO1F RPS14 PFDN5 ZNF704 CD109 IFFO2 NUTF2 ANXA1 TCAF2 PLEKHA1 H3C7 CMKLR1 MARCKSL1 ATAD2 LILRA5 SACK1F RPS15 SPIN4 H4C9 RPL26L1 H1-5 NHSL2 BIN1 EGR3 REPIN1 PPP3CC ZNF618 TBC1D2B C1orf54 SELENOP GRAMD1B IGF2BP3 CASTOR2 TXNIP CHRNA3 BCL2L2 MGLL FAM171B NIPAL3 TMEM201 ABHD4 GSAP EMC9 TSPAN3 CREB3L4 RRM2 GSE1 B3GNT2 CHML LRRN3 INCENP GPSM3 AR ATXN7L1 CHEK2 ETS1 ST6GALNAC6 SESTD1 POMP EZH2 PIK3R5 LAMB1 AMOTL1 BCL9L ANKRD13D ALDH3A2 CDC42EP4 SMPD3 CBFA2T3 ITPR2 ITGA1 FKBP11 DGCR2 ZMIZ1 TLE2 CD274 ZHX2 RCBTB2 IL10RA SPTLC3 WNT5A BTN3A3 TAL1 PPIF SLC4A4 CYBRD1 TUBA1C MTMR2 LITAF ABCA3 NACC2 CDK4 SKI PPDPF DIAPH3 FGD3 GPR132 SHCBP1 NSD2 BUB1B RAB32 PRPS2 ACAP1 CCR1 ACVR1 PKMYT1 BORCS6 INTS5 LAP3 ADCY9 B3GALT4 KIAA0513 MAOB MAPK13 GPR15 ULK2 VIPR1 TASP1 LLGL2 CDKN2C MARCKS ZNF546 TBC1D8 EPN2 CCR7 PRMT5 CD34 PLCH1 CD37 SPATA13 AMIGO1 USP53 GBP2 QPCT BAHCC1 TK1 B4GALT6 KIF21A FBXL15 DSP PFKFB3 TBC1D4 KATNAL1 NKD2 PTPN18 AFMID ZC3HAV1L FXN RPS27A SCARF1 H2AC19 GRSF1 NR4A3 CENPP MAPKAPK3 IL16 PTPRD MAGEE1 ZNF543 SYCP2 RNASEL MINK1 C16orf54 SATB1 NLRC3 MEI1 NUAK2 CLSPN SDK2 TMSB15B E2F8 FIGNL1 PSPH ENC1 GZMA LMNB2 SPRY1 XPC FCMR EPHA4 NOTCH3 FAM117A RINL B4GALT1 BLM PCYOX1 IL18BP GCNT4 DNTT SYNE1 TXNRD1 NRCAM FLOT2 KCNMB4 GMDS RUFY3 IGIP HADH MOB3C VASH2 SMOX BMF SH3BP1 ARHGEF1 MZB1 BIRC5 ASNS SYT11 PTPN2 ADTRP CORO7 XRCC2 CASP1 MIS18A SPRED2 CDK2 GNG5 COL1A2 H2AC7 PF4 TSPO SCPEP1 TIMP2 WASF1 CCSAP SPDL1 CDK6 MTF1 REC8 TTC39C DYNC2LI1 DNA2 FAR2 ANKRD50 IMPA2 UGT3A2 IQSEC1 KCTD7 NHERF1 CALML3 SPC24 POFUT4 MYL12A GPR68 FUT4 KLHL2 AGRN RPL21 IGLL1 SFPQ SPC25 JAML PLK1 OPN3 SKP2 PHACTR2 R3HDM4 TMEM71 OCEL1 MINDY1 CTSA AGAP2 TCP11L2 C5AR1 F13A1 PRKAG2 PAICS SLC16A1 FCER1G ZNF786 RNASEH2A PTPN14 ERI3 MPHOSPH8 NCOR2 COL24A1 EXTL2 PRDX3 SIAH2 SLIT3 TENT5C FANCI KIF18B TUSC3 DOCK5 AURKA EFHC1 NUSAP1 CX3CR1 ATP5PF SMAD1 GAB1 MYOM1 NOG RECQL4 CEP55 CIT ABCD3 CRISPLD2 DMAC1 SLC44A1 NANP ECT2 REEP5 TXNDC17 BNIP1 H2BC12 CLCC1 COL17A1 NEBL GNG12 CD8A TPRG1L STS ADAT2 CBX1 LPAR5 LRRC4 SOX4 GIMAP8 MFAP3L DDAH2 ATAD5 AKAP12 MEGF9 RNF126 PTK7 IL32 HOPX C3AR1 HEG1 BCL6 PCDH9 RHPN1 UBE2T ATP6V1E2 ARHGAP25 ZNF658 ANLN CGRRF1 ARRDC5 PROSER2 CDCA7 GZMB RHOF ING2 SHANK1 MCM8 AQP9 MAP3K5 GNB4 CHRDL1 PRIM2 ETS2 IMPDH1 TSPAN32 TCL1A ZNF726 MAN1A1 HLA-E UBE2S GADD45A MOB2 GDPGP1 RMI2 NARS2 CNTRL PGM2 ITGA6 ITK PRC1 PTGFRN ZBED3 SCN3A SNRNP25 MSH2 COL6A3 RCCD1 EPHA1 JAKMIP1 GIMAP4 CRISPLD1 GIMAP7 JADE2 NREP CCR5 ITGB2 ETF1 MYH10 TMEM170B TRO COL3A1 GAR1 HPGD ITM2C ALDH7A1 SMCHD1 DMC1 FAM171A1 CTSV E2F2 TMEM87B SH2D1A FKBP14 TMCO4 KLRB1 TSPAN2 H2BC21 INPP4B HENMT1 CD99 ASB9 IRAK1BP1 TXNRD3 TTC22 CLIC4 SPAG1 C3 SCML1 BMPR1A ZFYVE9 TPST2 ALOX5AP RBFOX2 AP5B1 TRAF3IP3 RFXAP MXD3 AURKB STAG3 NYNRIN BID PIMREG GPR65 PDE6G PLD6 ZNF718 IRS1 KIF11 VAT1 MKNK2 MNS1 KLHL22 PLD4 NIBAN2 ATAT1 TTF2 GSTP1 CD300E ZNF623 FANCA HPRT1 CCR2 RAB9B SPRY2 WDR62 PHKA1 MACROH2A1 RIMKLB ZNF33B RGS1 PRUNE2 RASGRF2 SNX20 NOCT RAB29 CCDC28B PTPRK SNED1 ZWINT ATF3 RMI1 B3GNT5 MAP3K7CL UMODL1 NTPCR CDKN3 KIF4A SKA1 C11orf21 MPZL3 ANKRD6 NPAT TRAIP ZNF480 BORCS5 CDC42BPB MED20 DUSP4 TMBIM1 STK4 MGST2 LTBP3 ADRB2 PIM2 ANXA2 SKIL TTC16 APOO UBE2J1 SGO2 XPO6 ADAM8 ERO1A NUCKS1 H2BC13 RNF157 CASP3 TM7SF3 KRT19 GEN1 SUN2 XYLT2 SLC29A1 PRKX MX1 CDCA4 CEP350 PLXNB1 CTSF CALHM2 ZNF418 ZNF33A ZNF683 ZNF738 TMEM102 SARM1 C21orf58 SKA3 TNFSF4 CCDC15 MACIR TYROBP RPL36 KIF7 LILRB1 SLC27A3 TGFBR3 KRT73 GAB2 CDHR3 ZRANB3 PLPP3 ARL4C POGLUT2 C7 TPGS2 C3orf18 DDIAS CXCR5 TOP2A ZNF134 CAST PRL DGKD BZW2 RHOBTB1 SERPINA1 CHD1L FBXO5 PARP3 EIF4B NLRP1 FLACC1 LZTS1 RBMS2 RNF149 TET1 RAB11FIP5 SNRK SLC43A2 MAML2 RFWD3 CARNS1 NIBAN1 KIF21B LIPE H2AC4 FLI1 TBC1D10A KIF2C CD200R1 GCC2 LRRN1 CLC IFT46 C1S EEIG1 ADGRG1 CCNB2 KIAA1671 CACNA1H MCM10 EPDR1 TIMELESS MX2 MGAT1 SPON1 CR1 ZNF595 WWC2 GPSM1 SGTB FBLN2 APBB1 ST6GALNAC1 POLL DAPK1 WWOX ID2 SCCPDH DOCK10 CHCHD1 SORT1 TXK MFNG PCSK7 JMJD6 E2F5 TNFRSF14 CAPG OMA1 LMNB1 C6orf89 SLC16A3 RPL22L1 VAV3 SMPD1 CSF1 PLIN3 CHGB SETMAR TGFBR2 MME CYTH1 AGBL5 TNFAIP8 EOGT C3orf52 STAT4 FOXRED2 YPEL1 SLFN12L FNDC3B PLEKHG2 MTSS2 LTB TIMM8B AGPAT5 NBPF15 SFXN4 LRATD2 ZFTA CBX5 DCUN1D5 HERC3 BMAL1 PHF1 ARHGAP42 RASGEF1B USP46 FDPS BMP2K TXN ADA RPL3 CCDC69 RHBDF2 PNPLA6 SLCO4C1 KLHL21 NR1H2 PTTG1 PNMA8A ZDBF2 ATXN10 H2BC3 LRP10 PCNA TRIM39 LRFN4 REXO5 RFC4 PDLIM2 PRR7 HLA-C RPA3 HES4 DNAJB2 SLC40A1 HOXB2 PPM1L FCAR CEACAM21 ACTN4 TUBA1B MVP LRRC59 CITED2 SHQ1 ATP5MC3 HMOX2 AMIGO2 SLAMF6 AP4S1 CLIP2 GALNT2 SHISA5 KIF23 E2F1 EPOP ELOVL4 PAPSS1 GPR146 XXYLT1 ZNF573 PPP1R1C NFKBIZ OLA1 MALT1 SIDT1 DORIP1 H3-3A SERPINI1 KIAA1958 GNLY ATG10 BAG3 TWSG1 E2F7 GIMAP5 TRIB2 RASSF4 ZNF667 KCNQ1 CEP41 TBC1D2 TMEM106C ACOT2 MGAT4B POLD2 TNC TBX21 MORC4 PRELID2 F5 HMGN1 COL4A1 H1-3 SIVA1 RPL13A MB21D2 TOX2 CRYBG1 PGAP3 CCDC171 MTHFD2 C1RL SCD MTLN ZGRF1 MTCH2 CTHRC1 IL1B PCCB UNG DBN1 RAG1 MAP7D1 NAALADL2 H4C1 MCM3 SELP FZD1 SLC43A1 CACNB3 PLXDC2 MYLIP ATP1B1 LY9 CD48 UBE2E2 TFDP2 YWHAG GBP5 ALG10B H2BC9 C1orf162 FLYWCH1 GIN1 ADCY7 EEA1 SLCO3A1 ABCD2 ITM2B ESPL1 CIP2A AHCY CCNG2 KLF12 NUDT16 VCAM1 CD27 IFT56 H1-1 NUF2 SIGIRR CD40LG VDAC1 PTPRJ ERCC6L CTNND1 KLF2 MORC2 MAP10 EPB41L3 FAAH ANK1 S100B ZNF670 PARPBP TLR4 CFP MRPL57 DSC1 HAPLN3 CD46 LRRC25 ERP27 PRKAR2A MYO7B HMGA1 TKTL1 ZNF415 TBCD ARK2C SCART1 ATP5MC1 CENPW ACSL5 CALHM6 C5orf34 POC1A ITSN2 SLC2A11 ELF4 GPNMB HILPDA RASSF7 PXMP4 FANCC CCND1 AFF2 ETV6 MCM6 ESCO2 PRTFDC1 SCAI RUVBL2 PPP2R2B MDK SDE2 MAP3K3 ZNF185 MSH6 TCEA3 CDK5RAP3 ITPRID2 RBBP4 NDFIP2 CDC45 S100A4 DEDD2 KNTC1 MLLT11 LRFN3 CD200 PPP2R3B LDLRAD4 CDC7 STYX H2AC12 ABHD17B SPTA1 ALYREF ZNF696 SLC35D2 SHMT1 USP18 SCD5 TRIP6 SRD5A3 OTUD7B MGAT4A MAST3 FRMD6 SLC2A4RG C12orf42 DSCC1 CISH NT5DC2 CPAP SAPCD2 ST6GAL1 SH3BGRL2 NCAPD2 AP3M2 PLD2 CYB561 IGFBP7 ARHGEF11 MRPL51 MTSS1 PDE4DIP SLC11A1 BNIP3 ITGB3 ATM GOLGA4 PATJ PRNP H2BC11 CDKN1B FSCN1 CYB5R1 EPB41L2 LGALS1 PSMD14 NDST3 PRSS16 YES1 H4C11 MFSD2A EGR2 TANC1 KANK1 COL1A1 ARL5B WDR76 HACD1 CDCA2 ZNF517 POLE2 MAGED2 STPG1 SPRYD3 SEMA4F ZNF660 PASK HJURP NOTCH1 BRCA1 COL5A1 MAF NKIRAS1 IFITM2 GUCY1B1 IL27RA ISG20 CD24 IL7R TRIM24 LZTS3 SPRED1 TNFSF14 FAT1 CHMP7 ALDH2 DIP2C MMRN1 ARHGAP30 ABHD14B H2BC14 CLNK SLC26A11 GCSH BCL11A TFPI CA8 LSR HCST CSF2RB TTYH3 DENND4B MRNIP CBX7 RBL2 CSTPP1 ZNF792 TNFRSF21 PRXL2A CPVL STMN1 AKAP9 CHEK1 SPATS2 NUDT11 LILRB2 C17orf107 ZNF783 AGAP3 EOMES CENPF AMDHD2 ARRDC4 ASPM MAD2L2 LRRC20 CKAP4 MCM5 GAS7 UHRF1 TAGAP CKS2 NDST1 CHRNA5 PKP1 LEPROTL1 RAPGEF6 CCNA2 IL18RAP ATP9A WEE1 PSMA4 SORD PTAFR PAFAH2 LMO7 KLHL23 NME1 RFC5 ATP10A MKI67 SMARCB1 MASTL TIMP1 MPP7 TRIP13 PRR11 SAP30 IFT22 NEK2 BCAS4 MAP3K20 TPRG1 BCL2 SVIL PFAS UCK2 PORCN PLD3 PGD ARMH1 ALDOC HAUS1 H2AC8 H2AC6 CLIP1 OGFR CCNF AKR1A1 SYNE3 GP5 LAMP3 PBK NUCB2 SLC4A10 CLDN1 IGSF9B DHRS7 HDAC2 TOX LDB2 ITGAM LCT CTSH TNFRSF10B IFIT3 LIMS2 S1PR5 PLXNA4 HLA-B ETV5 MAP3K12 RPS27 STAU2 TTC39B LRIG1 SERPINE2 VCF2 PCGF3 NLRP3 STK10 ABR DUSP16 CENPH SLC25A43 MAGEH1 RTL10 KRT5 H4C6 ANKRD42 CDC6 PDXK PMAIP1 CDC42BPG CUX1 MACC1 CXCR3 H2BC17 POLE PDE7B TEF OSM RCC1 CEP120 STRBP ILDR2 SHISAL2A NAALADL1 GDAP1 GIMAP6 MAP7 LRP1 NUDT1 C4orf46 LRRCC1 ZNF831 DNAJB1 S100A11 ZC3H12C RAB27A KIAA0040 RSAD2 ARPP21 STK33 MAP4K2 BTBD3 ICAM3 ZBP1 H1-0 ADGRB2 S100A8 SMC2 MAML3 TARS1 PAQR4 SP100 CPSF3 KIF26B N4BP2 NME4 NKD1 BICRAL RGCC AKNA THUMPD2 ZNF608 CDT1 RRM1 PLCB1 CD55 GNA15 PHGDH LRP5 PURA MAP3K1 FBXO45 MRPL13 HTATIP2 COL5A3 JUNB IKZF3 FMNL2 KCTD3 LRRC42 CAPN2 GXYLT2 H3C3 ADD2 CTSG YBX3 SLC35C1 GINS3 HSDL1 SNX9 GRAMD4 RIN3 CYBB KLHL15 SERINC1 SKA2 KAT2B TLN2 PELI2 PGBD2 FAM110A H2BC15 SLC10A3 HASPIN ORC6 CCL25 SLC11A2 CBX8 SEMA4D GTF3C6 OSBPL5 PTGS2 BEND3 BARD1 EPB41 AP4M1 CA5B PGAP6 THEMIS2 P2RY10 TBCC ORAI1 PBXIP1 MEGF6 GPR155 NR4A1 HMGB3 H4C5 RAD54L ARHGAP32 PARP8 PANK1 FTL CHST10 NAT14 HPSE CLOCK PAFAH1B3 NCAPG SMC4 H2BC12L HMGB2 AQP3 CCDC138 H4C2 PLSCR1 PRKCZ MPO PLK4 RNF166 DEF8 GFI1 KIF15 GRK3 FRRS1 SIPA1 GMNN CENPL DERA PLS3 CHI3L2 EFCAB13 TMOD2 FANCD2 PTPN4 NEO1 TXLNG CD302 AHNAK NEDD4 TECR IFTAP CCNB1 LDLRAP1 PTP4A2 RBM38 RANBP1 SRSF8 CD8B ZWILCH RIPOR2 XRCC3 HELLS GEM PPM1H PLCD1 RARG ACBD7 CHN2 ANTXR2 RIGI CD300LF CHIC1 ARHGAP10 FOXP1 CALCRL FAM107B LPGAT1 ZNF326 B3GALNT2 GAPDH AGAP1 KCNK5 LBH MYEF2 HMGN2 RGS14 LFNG HKDC1 CDC14A RGS18 CENPI NCF2 AKTIP TTC24 EPPK1 DNAJC5 MIMS2 CENPU ZNF443 ERI2 GOLIM4 BAHD1 NR3C2 HIVEP2 PDE3B MEX3B CDK2AP1 RASGRP2 SERPINB6 HAGH GINS1 CDCA8 MYL6B HOOK1 CRLF3 AKAP19 CD6 ARPC1B UBE2C TRIO FITM2 SAC3D1 CPXM1 RAG2 SACK1D CFD MAN2B2 ZNF724 PARD3 RASSF2 MRC2 IFITM1 ZNF836 BCL2L1 ADGRA3 SIRT1 TLR2 WDHD1 ITPKB CARHSP1 CTSS MCM7 SERINC5 RNPEPL1 CHST2 TUBB6 TIRAP SPSB2 ZNF44 ALDH5A1 TMC6 KIFC1 VCAN TMEM216 TUBB4B ZNF492 CDH1 TP53 SOX12 RIPK1 SEL1L3 HHIP GPC3 NAAA DYRK3 GABBR1 PIP4K2A ZNFX1 CD38 FHIT RALGDS SMAP2 CD151 CTNNBIP1 CREBL2 BTN3A1 MELK SCRN1 CCDC88A CLIP4 RORA HMMR PCED1B ID1 TMC8 ZNF181 TMEM204 IFT122 SCAMP2 ELMO2 SPIN1 BTN3A2 MAD2L1 GPAT3 ACBD4 IFI44L RRAGD MOB3A TCEAL9 ZNF367 FSD1L HNRNPA1L3 FADS1 POLA2 TNFSF10 KPNA2 GCAT SLC1A4 TSHZ2 TRABD2A ATG9B EXO5 DUSP10 FMNL1 TBATA H2BC5 CBX2 CRIP1 FCRL6 ITSN1 PELI3 H2BC18 SYNRG ACVR2A FAM50A MTHFD1 NT5E PRDM1 MYB ZNF337 PGBD1 SCN9A PTGDR WBP2 ANKMY1 PRDM8 BCAT1 MAP1A RASSF3 ICAM2 FPR1 ITM2A MARVELD1 PALD1 CHCHD3 CENPV NR1D2 ARHGAP11B SOCS6 HSBP1L1 MRPL15 DPY19L2 JADE3 RPLP2 NDNF PDZD4 MZT1 ST3GAL6 ENAH KNSTRN SELL CTDSPL ASF1B ZNF483 FXYD5 TCIRG1 MTA3 DOK2 BIN2 CCNE2 GCNT1 KIF24 NIPSNAP3A PDE4D CD44 MADD PPFIBP1 PRKCA RPS6KA5 UBXN11 SANBR CADM1 PLEKHG3 TFDP1 UPP1 SLC18A2 TBC1D16 DSN1 ERG EDAR SRC RAD51AP1 RIC3 CCR9 ABHD15 MICA PFKM ANKEF1 ZNF101 EMP3 SLFN13 SLC7A3 ZNF772 PITPNM2 SLC8B1 TNIK CCSER1 CMPK2 ZNF780A ALS2CL FCER1A MCTS1 LPAR2 H4C8 DNASE1L3 ZSCAN2 P2RX1 IFI6 LILRA2 CACNA1I FIRRM HNRNPAB IFT81 TYMS TLE5 GALK1 FSTL1 DUT RRS1 HK3 ADAM22 CRYL1 ANPEP H2AC14 WDR90 ITGAE MSI2 NDUFAF6 MBOAT2 DRC9 PLTP SPTAN1 FGFR1 SORL1 HMGB1 ABHD14A LIFR PPARD NEURL1B TUBB1 NSMF ATP1A1 HELZ2 LRRC28 KNL1 TRIM35 CAVIN2 KDM5B SELPLG ANO9 SORBS3 H3C10 VNN2 RPL13 KCNK6 MCF2L ZBTB26 CDC20 TPK1 ZNF441 ABCA1 FGR KIF20A MEFV IPCEF1 MMS22L IKZF4 DACT1 MEST EXPH5 ZNHIT2 BTBD9 CNN2 MVB12B DUSP1 H2AC16 KCNA3 NINL SLC44A2 EFNA1 H3C2 GPA33 RNF150 FBN1 RASA2 RGPD2 ZCWPW1 ZNF496 SPOCK2 PCBP4 NOP53 SLC35D4 TC2N IGSF6 KIF3B HECA SLA CASP8AP2 FAM43A ZBTB7B SEC61B SPAG5 ZNF609 SLC16A6 CPNE7 ST3GAL4 MTM1 S1PR1 TMEM63A CDCA5 MYH9 PREX1 MED12L RB1 CD163 MORN2 RPL30 KLRG1 PAQR8 CDC42SE1 DBF4B BBC3 TMTC4 SNCA S100A12 ELFN2 CTDSP1 SQLE IL18R1 SESN3 LRRC8C TECPR1 PXMP2 ARHGEF40 PGM2L1 SRR ROBO1 DDX39A DOCK1 HSPA1B PPP1R3F SLCO5A1 IGFBP2 ARMCX1 TTC7A NLGN4X ITGB1 STK38 CNTLN CD36 CEP128 BDH2 THBS1 SFMBT1 FHL2 SEPHS1 HSPD1 TOMM7 STK3 DOCK9 TIMCC EAF2 DNAH1 ZBED2 RASSF8 PECR GABARAPL1 IL11RA ZNF117 DLGAP5 CHCHD10 NRAS GOLGA7B CDKN2D POU2F2 PLCH2 RPL39L ANGPT1 DACH1 VANGL1 DCBLD2 SLC38A1 TEX9 CDC42EP3 PRMT2 FAM78A NASP TOM1L2 POLD1 PARM1 FOXO1 KLHL36 CCL19 MLH1 NEK11 EFHC2 ARID5B GBP1 VSIR CDK1 MCTP1 CDC25B TRIM52 MYBL2 DHFR TRIP11 SNPH SH3BGRL3 ZNF283 PAK1 PALLD CIB2 TRIQK RAVER2 STIL NTRK3 SIAH1 PPP1R9B FCHSD1 PLCL2 INSR SEMA4C CDH2 FABP5 PABPC4L TSC22D4 RAPGEF5 CD9 SNRPE CD14 FOCAD WWP1 ZNF540 WDR41 IL2RA GPR171 PTPN6 ZNF22 SLC17A9 DHTKD1 ATP6V0E1 MND1 GGH ASRGL1 CD83 MTCL2 ARHGEF18 ERVH48-1 TCF7L2 CR2 AKR1C3 ENPP1 RHOBTB3 CDC25A JPT1 PEX5L ARL14EP ST3GAL1 PPBP NRP2 BIVM THAP7 TSPYL5 DONSON MYO1G RNF152 PWWP2B IDO1 TNFRSF1B LDHA SIRPA CRIP2 CXCL12 ABI2 NLRP6 CSGALNACT1 FAH RCAN3 EML4 ZNF57 PLEKHA5 KRT8 FCN1 SH3RF1 TTC38 NOS3 ITGA2B MAGED1 OSTC CHAF1B ACACB GRAMD1A NKG7 SLC31A1 SRGAP3 SNRPD1 NDN NR4A2 BUB1 NFKB1 ESYT1 SLC25A15 PYCR1 FOXM1 ITGB7 VOPP1
Column: 12864_2020_6755_MOESM2_ESM.xlsx-S4_CD4_TIvsBA-Supplementary_Table_S4
Caption: peripheral blood CD4+ and CD8+ T cells from adults were pooled from five individuals (**2**)  Additional File 2. Supplementary Tables

Genes (541): KNL1 PAM PIGA TLR4 RGS1 MFAP3L NEO1 CHLSN ZNF583 HCK CDC42EP3 CDK6 FLT1 SLC7A3 PRR5L TSHZ2 OTUD7B PRDX4 CCDC71L NPIPB5 PASK CCR2 PLEKHO2 ACSL5 SLC35C1 OSM CPQ CHKA NAALADL1 ZNF704 CD63 CTSA NKD1 ADPRH PLAAT4 MYBL2 IFT80 SDHAF1 STAT4 SUPV3L1 LILRA2 IGF2BP3 CACHD1 REL PF4 PJA1 EVA1C CX3CR1 ITGA1 CLEC7A BST2 ARL2 TBK1 ARRDC2 HNRNPA3 ZMIZ1 TOX2 ECI2 SACK1F RASSF4 PEAK1 ZBTB38 SMAD1 S100A6 NECTIN3 NR3C2 ITPRIPL2 PRXL2C DDIT3 TRAF4 ZNF814 SERPINA1 PIM3 IER5 CAMTA2 LRRC2 HES1 CD36 CDCA5 KLRB1 CTSH RHOBTB3 IRF2BP1 RAB3D PPBP LUC7L FCAR PTGIR NAGA SYNPO2 ABHD15 NDST3 SHCBP1 SLC11A1 TSPO SETD1A ZNF551 ADAM8 LIMS2 KPNA2 ZNF418 ATP6V0E1 FCGR2A TET3 ZNF780A TEF LGALS1 MEGF9 CSRNP1 MAP3K5 DNASE1 APH1B THBS1 CR2 CD86 MAML3 CASP1 PTGS1 ITPRIP BLVRA GBP1 DUSP10 UBTD2 DPPA4 CTTN SKIL GPAT3 ITGA2B FGD4 DSE CACNA1I SELENOM ENDOD1 CYB561 PTPRK F13A1 TNFAIP3 ALDH1B1 KCNE3 FKBP11 BICDL1 NRP2 LRRN1 SPATA2 POLR3E SPRYD3 KDM2A SLC25A25 MYC RAB11FIP5 NDNF EPB41L3 ZNF441 CD58 CNTLN CFH NIBAN2 TYMS RFX2 TOX LDB2 RGMB HLA-DQA1 CITED2 RIMKLB BACC1 KIF21A ZNF532 TTC28 ARHGAP32 RBM20 IGFBP2 PTPN14 NLRP3 MGST3 AURKB USP49 NFKBIA CSTA CPVL ADAMTS6 MS4A6A WHAMM SLC4A10 TAP1 SPARC DDX39B MYCL NFKBIE TLR8 ZNF827 FCRL6 GADD45B ERVH48-1 CHI3L2 SLC2A3 HERC5 SELPLG SCN3A KBTBD6 CISH PSMB9 LSR ANTXR2 HOXB2 DYNC2H1 NR4A3 TUBB2A LYPLA2 DRC2 N4BP2 YPEL5 PTPN13 BCL3 PFN2 SPRY1 NLGN4X SPINT2 FCHSD1 LRP1 CFAP20 MB21D2 CD83 EPHA1 C14orf119 ZNF566 NAALADL2 NCF2 HPSE NEDD4 DPY19L1 HPS6 CLEC12A RGL1 RELB SLC7A7 PCBP3 ZNF711 SCML1 AGPAT2 ESPL1 CLU FOXM1 SMAD7 SLC46A1 ALDH2 CRYBG3 SIT1 FURIN ZNF791 RTN4R ZBED3 CLSPN DYSF MKI67 PLP2 IKZF2 CD14 ALOX5AP PCYOX1 TREM1 LGALS2 ZFYVE9 OSER1 CD8B IDO1 ARHGAP42 CCL5 BORCS6 E2F8 YWHAH ANTKMT CD48 HELLS DNAH14 ASIC1 ITGB3 LILRA5 MGAT2 CHD7 LRATD2 CCR8 CLN5 WEE1 AKAP19 CFL2 SLC16A6 AQP9 VCL PABPC4L RORC JUN SOX4 ZBTB10 TUSC3 ILDR2 MYADM MGAT1 PKMYT1 CD163 PPM1L ENPP1 CSF2RA PRF1 SERPINE2 B4GALT5 TMEM250 ADRB2 CADM1 SH3BGRL2 MYOF GRAPL TLR3 SLC27A3 MNDA ENC1 NREP CBX2 IRF2BP2 PDE4D DLG3 GDAP1 XKR8 SYDE2 CD302 TUBB1 ADAT2 POLR2B ZBTB21 SARDH SLC35D2 LTBP1 CAVIN2 ZBED6 KIF23 RAPGEF5 HES4 PGBD2 TMEM176B CENPP NIBAN1 REEP5 GADD45A EML5 PARD3 IFIT1 LILRB2 MTHFD1L ZNF730 GP5 STAB1 YBX3 POFUT4 GEM LRP12 ENO2 DNAAF2 RCBTB2 CDCA7 CYFIP1 B3GALT4 MYBL1 COL1A1 S100A8 CALHM2 KEAP1 TRA2A HABP4 GASK1B C3AR1 CRYBG1 EZH2 MYLK ZDBF2 CYB5R1 CDC6 SCPEP1 CSF1R LGALS3 S100A12 KIF5C TTC24 CNN3 PPP1R1C GTF3C4 GBP5 VCAN ACVR2A WDFY3 FCN1 S1PR3 GHDC CDC42BPB BNIP1 SECTM1 DHRS7 HOPX GYG1 PDE5A ING1 CD1D PTGER2 NR4A2 SYT11 APLP2 MXD3 DIAPH3 S1PR4 RRM2 BST1 PLPP3 PDE7B CDC14B H1-4 MYO1C KDM6B HK3 FLT3 PADI4 LYZ NACC2 RAB31 AFF2 MYO1B RGS18 CYP1B1 PELI1 GFOD1 MCTP1 B4GAT1 EOGT LRIG1 H4C16 LRIF1 PHF23 STOM MCM10 SORT1 S100A4 CEBPD HEG1 TRIM69 PTAFR ICOS TNFAIP2 PCSK5 WNT5A F2R LRRC25 MDM4 ZNF326 SIRPA NR4A1 SPRED2 IL13RA1 PRSS16 PPP2R2B CD84 NHSL2 ZNF256 CST3 MAFB TRIB3 NFKB2 AGFG2 CRK LGALSL TYMP HNRNPLL ZNF154 ANKRD50 NOCT PAWR YARS1 ROBO1 FPR1 S100A9 CST7 MTSS2 CD274 CDKN1A BTBD3 IGIP SLC24A4 PADI2 IFI27L2 EGLN3 M6PR SPART RASGEF1B FGL2 DACH1 HLA-DRB1 ARL5B NAB2 CD38 TBX21 SFMBT1 RHOC ITGB1 IL10RA TENM1 SLC8A1 UBE2V1 C6orf47 ANXA2 SERPINB6 TET1 VSIR PNMA8A ZNF233 PLBD1 SYNGAP1 TGFBR3 CLIC2 GNAI1 SMC4 ITPRIPL1 ERMN FUCA1 BMPR1A LRRK2 FRMD4A MTHFD2L AGAP4 LIFR CLDN1 TNFRSF10D TNFRSF25 PLXDC2 GCLM TXNIP CD109 MTA3 THAP11 AUTS2 RNF130 STAG3 FAM13A RAB34 ZNF462
Column: 12864_2020_6755_MOESM2_ESM.xlsx-S5_CD4_BIvsBA-Supplementary_Table_S5
Caption: peripheral blood CD4+ and CD8+ T cells from adults were pooled from five individuals (**2**)  Additional File 2. Supplementary Tables

Paper: PMC7216358 (part 1 of 3)
